Paper: PMC13670827
Source: Rummagene, which extracts columns of genes from supplementary tables. Genes are given as human symbols even where the study used another organism, and not in the table's order.

Column: 12967_2026_8708_MOESM6_ESM.xls-GO_d8_UP-geneID
Genes (8): LUM FSTL4 CHRNB4 L1CAM LZTS1 INSM1 SPTLC3 SNCG

Column: 12967_2026_8708_MOESM6_ESM.xls-GO_d30_DOWN-geneID
Genes (10): CYP26B1 PRLHR GSTM1 APLN IGSF1 POTEF CHL1 DDIT4 ELFN2 AQP1

Column: 12967_2026_8708_MOESM6_ESM.xls-GO_d60_DOWN-geneID
Genes (12): HCRT VEGFA DUSP8 CST1 GPR26 PAX2 PACSIN1 FUT3 WIF1 CDH7 TJP3 GSTM1

Column: 12967_2026_8708_MOESM6_ESM.xls-GO_d60_UP-geneID
Genes (5): PTHLH VIP HSP90AA1 HSPH1 HS3ST3A1

Column: 12967_2026_8708_MOESM6_ESM.xls-GO_d90_DOWN-geneID
Genes (5): FSIP2 NEUROD2 UBB GSTM1 NEUROD6

Column: 12967_2026_8708_MOESM6_ESM.xls-GO_d90_UP-geneID
Genes (6): P2RY6 CHORDC1 CSPG4 HSP90AA1 SHOX2 HSPH1
